Gene lists read by software from the paper's tables and supplementary files (Rummagene). Names were converted to human gene symbols, whatever the organism studied; row order is not kept.

Genes (83): AACS, ACACA, ACACB, ACER1, ADIPOR2, AIF1, AKT2, ANGPTL3, ANXA1, APOA2, APOC3, ASNS, ATG14, CAMK1D, CAPN10, CASR, CCL5, CCR2, CCR5, CD36, CD5L, CDKN1B, CERS4, CLEC7A, CXCL1, CXCL10, CXCL2, CXCL9, DHCR7, EGR1, ELOVL5, ELOVL6, ERN1, FA2H, FADS1, FDPS, FOXA3, GCK, GHR, GJA1, HACD3, HMGCR, HMGCS1, HSD17B7, IDI1, IGF1, IGFBP4, ISL1, LPIN1, LPL, LSS, LY86, MOGAT2, MTMR1, NSDHL, NUCKS1, PAK1, PCK1, PIK3R1, PKLR, PLA2G2F, PLA2G7, PLGRKT, PMVK, PNLIPRP2, POLG, PPARD, PTPN11, PYCARD, SCD, SCD5, SLC37A4, STAT1, TBL2, THBS1, THEMIS2, TLR1, TLR2, TM7SF2, TNFRSF21, TNXB, TXNIP, XBP1
Column: v1.xml-TABLE_4-Gene

Paper: PMC10782555
